Paper: PMC12008262
Gene lists read by software from the paper's tables and supplementary files (Rummagene). Names were converted to human gene symbols, whatever the organism studied; row order is not kept.

Column: 41598_2025_Article_98609.nxml-Table_4-Equivalent_Candida_protein_kinase
Genes (5): AURKB, HIPK3, KIF5B, PIM1, UCN
